Paper: PMC6339762
Source: Rummagene, which extracts columns of genes from supplementary tables. Genes are given as human symbols even where the study used another organism, and not in the table's order.

Column: ECAM2019-1410495.nxml--protein
Caption: shown in Figure 6. The LibDock Scoresof the 11 target proteins were shown in **Table 1**  The docking score of each target protein with biochanin AATMTP53H2AFXBAXCDKN2AEGFIGF1MAPK1JUNATF3BGLAP
Genes (11): ATF3, MAPK1, CDKN2A, IGF1, JUN, BAX, BGLAP, EGF, H2AX, ATM, TP53

Column: 1410495.f1.docx-0-Name_of_proteins
Caption: Table S1: target protein of biochanin A in homo sapiens. Table S2: target protein associated with the pathogenesis of osteosarcoma  Click here for additional data file
Genes (10): CCNB1, BGLAP, ALDH9A1, PPARG, BCHE, NRIP1, RELA, EIF4E, ABCG2, LBR

Column: 1410495.f1.docx-0-Name_of_proteins_1
Caption: Table S1: target protein of biochanin A in homo sapiens. Table S2: target protein associated with the pathogenesis of osteosarcoma  Click here for additional data file
Genes (9): MGMT, APPL1, UGT1A9, SLPI, ABCC1, BCL2L1, EGF, CYP11A1, ESR2

Column: 1410495.f1.docx-0-Name_of_proteins_2
Caption: Table S1: target protein of biochanin A in homo sapiens. Table S2: target protein associated with the pathogenesis of osteosarcoma  Click here for additional data file
Genes (10): CYP1A2, UGT1A1, PPARA, CHKA, EGFR, CYP17A1, UGT1A10, CYP2C9, ABCB1, ATF3

Column: 1410495.f1.docx-0-Name_of_proteins_3
Caption: Table S1: target protein of biochanin A in homo sapiens. Table S2: target protein associated with the pathogenesis of osteosarcoma  Click here for additional data file
Genes (10): TBXAS1, ESRRA, IGF1, EIF2S1, UGT1A8, MAPK1, TPO, RARA, PLAUR, KLK3

Column: 1410495.f1.docx-0-Name_of_proteins_4
Caption: Table S1: target protein of biochanin A in homo sapiens. Table S2: target protein associated with the pathogenesis of osteosarcoma  Click here for additional data file
Genes (10): CYP2B6, DNMT1, CNTNAP2, ACHE, ARSH, XDH, IRS1, CDK1, TFF1, JUN

Column: 1410495.f1.docx-0-Name_of_proteins_5
Caption: Table S1: target protein of biochanin A in homo sapiens. Table S2: target protein associated with the pathogenesis of osteosarcoma  Click here for additional data file
Genes (9): AKR1C3, GUSB, LPL, IL4, AHR, ESRRB, ANXA5, H2AX, HSD17B13

Column: 1410495.f1.docx-0-Name_of_proteins_6
Caption: Table S1: target protein of biochanin A in homo sapiens. Table S2: target protein associated with the pathogenesis of osteosarcoma  Click here for additional data file
Genes (9): COX5A, MTOR, SULT1A1, PPARGC1A, LDLR, LIF, SRD5A1, PIK3CG, BAX

Column: 1410495.f1.docx-0-Name_of_proteins_7
Caption: Table S1: target protein of biochanin A in homo sapiens. Table S2: target protein associated with the pathogenesis of osteosarcoma  Click here for additional data file
Genes (9): SULT1E1, NCOA1, ESRRG, IL1A, EIF4EBP1, NR1H2, SLC22A7, PTEN, NOS3

Column: 1410495.f1.docx-0-Name_of_proteins_8
Caption: Table S1: target protein of biochanin A in homo sapiens. Table S2: target protein associated with the pathogenesis of osteosarcoma  Click here for additional data file
Genes (9): UGT2B15, CDKN2A, CAT, TKT, PDE3B, TP53, SULT1A2, CYP19A1, HSD3B2

Column: 1410495.f1.docx-0-Name_of_proteins_9
Caption: Table S1: target protein of biochanin A in homo sapiens. Table S2: target protein associated with the pathogenesis of osteosarcoma  Click here for additional data file
Genes (9): CYP1A1, CRYZ, ERN1, CYP21A2, IL6, ATM, TNFRSF10B, RARB, ESR1

Column: 1410495.f1.docx-1-Name_of_proteins
Caption: Table S1: target protein of biochanin A in homo sapiens. Table S2: target protein associated with the pathogenesis of osteosarcoma  Click here for additional data file
Genes (12): CHEK2, SHMT2, COL18A1, MAPK3, E2F1, GRB2, RAD50, TRAF2, HIF1A, LIG1, TNFRSF11A, FOSL1

Column: 1410495.f1.docx-1-Name_of_proteins_1
Caption: Table S1: target protein of biochanin A in homo sapiens. Table S2: target protein associated with the pathogenesis of osteosarcoma  Click here for additional data file
Genes (12): MTHFD1, CDK4, POLA2, FLT4, JUN, SHC1, FOSL2, TNFSF14, TP53, DCN, H2AX, WWTR1

Column: 1410495.f1.docx-1-Name_of_proteins_2
Caption: Table S1: target protein of biochanin A in homo sapiens. Table S2: target protein associated with the pathogenesis of osteosarcoma  Click here for additional data file
Genes (12): RB1, MTHFD1L, E2F3, CBL, FEN1, HES1, EGF, CD40LG, MDM4, NFATC2, RFC1, A2M

Column: 1410495.f1.docx-1-Name_of_proteins_3
Caption: Table S1: target protein of biochanin A in homo sapiens. Table S2: target protein associated with the pathogenesis of osteosarcoma  Click here for additional data file
Genes (12): TGFA, MAPK10, TNFSF13B, ATM, SP1, BMP2, VEGFA, E2F2, RPA2, CDH1, THBS1, BCL2

Column: 1410495.f1.docx-1-Name_of_proteins_4
Caption: Table S1: target protein of biochanin A in homo sapiens. Table S2: target protein associated with the pathogenesis of osteosarcoma  Click here for additional data file
Genes (11): PTPN11, E2F4, MTR, AKT1, EGFR, IGF1, CDKN1A, ATR, FOS, RFC4, SH3KBP1

Column: 1410495.f1.docx-1-Name_of_proteins_5
Caption: Table S1: target protein of biochanin A in homo sapiens. Table S2: target protein associated with the pathogenesis of osteosarcoma  Click here for additional data file
Genes (11): BGLAP, CDC25C, RPL11, TFDP1, LTA, GAB1, HGF, RBL1, CREBBP, RFC3, RUNX2

Column: 1410495.f1.docx-1-Name_of_proteins_6
Caption: Table S1: target protein of biochanin A in homo sapiens. Table S2: target protein associated with the pathogenesis of osteosarcoma  Click here for additional data file
Genes (11): TNFSF11, CCND1, MDM2, PCNA, CDC25A, TGFB1, PRKDC, SMAD3, MAPK8, BAX, CTNNB1

Column: 1410495.f1.docx-1-Name_of_proteins_7
Caption: Table S1: target protein of biochanin A in homo sapiens. Table S2: target protein associated with the pathogenesis of osteosarcoma  Click here for additional data file
Genes (11): TFDP2, SP7, MAPK9, CDKN2A, TIMP2, RFC2, TRAF6, TP53BP1, MMP2, TYMS, PIK3CA

Column: 1410495.f1.docx-1-Name_of_proteins_8
Caption: Table S1: target protein of biochanin A in homo sapiens. Table S2: target protein associated with the pathogenesis of osteosarcoma  Click here for additional data file
Genes (11): CDK2, MAPK1, MRE11, TRAF3, ATF3, FPGS, TIMP3, RFC5, FLT1, KRAS, MET

Column: 1410495.f1.docx-1-Name_of_proteins_9
Caption: Table S1: target protein of biochanin A in homo sapiens. Table S2: target protein associated with the pathogenesis of osteosarcoma  Click here for additional data file
Genes (11): TNF, KDR, HRAS, TIMP1, DHFR, BRCA1, RPA1, FOSB, SHMT1, TP53BP2, SMAD4
